Source: Rummagene, which extracts columns of genes from supplementary tables. Genes are given as human symbols even where the study used another organism, and not in the table's order.

Genes (1013): ABCA5, ABCB10, ABCC2, ABCD3, ABHD12, ABI1, ABI3BP, ACAA1, ACADL, ACOT9, ACP6, ACTA1, ACTA2, ACTC1, ACTL6B, ACTR3, ADAM9, ADAMTS5, ADCYAP1R1, ADGRA2, ADI1, AFAP1, AFF3, AGA, AGPAT5, AGTRAP, AHCYL2, AIFM2, AKAP12, ALCAM, ALDH1L2, ALG13, ALG14, ALKAL2, ALKBH3, ALKBH8, ALPK1, AMIGO2, AMMECR1, ANK3, ANKDD1A, ANKRD39, ANKS6, ANO6, ANXA1, ANXA3, ANXA4, AP1M2, AP1S3, AP3M1, AP4B1, AP4E1, AP5M1, AP5Z1, API5, ARHGAP21, ARHGAP8, ARID5B, ARIH2, ARL13B, ARL2, ARL8B, ARMC8, ARMCX4, ARPC4, ARSL, ART5, ASCC3, ASXL1, ATF5, ATF7, ATF7IP2, ATL3, ATP1B1, ATP2C1, ATP6V1C1, ATP6V1D, ATP6V1E2, ATP8A1, AZIN1, B3GALNT1, B3GNT5, BACH2, BAG2, BANK1, BBIP1, BCAT1, BCL2L13, BCL2L2-PABPN1, BEND4, BET1, BEX5, BICD1, BLOC1S2, BLOC1S5, BMAL2, BMI1, BMP2K, BMPR1B, BNC1, BOK, BRAP, BRIP1, BST1, BTBD7, BTN3A2, BUD31, C1S, CA13, CABLES1, CABLES2, CABYR, CACNA2D1, CADM1, CALCA, CALHM6, CALN1, CAMKV, CAMSAP2, CANX, CARS1, CARS2, CASKIN1, CASP8, CAV2, CAVIN3, CC2D2A, CCDC50, CCDC68, CCDC80, CCDC88C, CCDC91, CCNE2, CCNG2, CD109, CD36, CD40, CD44, CD47, CD59, CDA, CDADC1, CDC23, CDC42BPA, CDK14, CDK6, CDKN2B, CENPN, CENPO, CENPU, CEP135, CEP55, CEP78, CGNL1, CH25H, CHAC1, CHCHD7, CHD9, CHKA, CHM, CHML, CHMP4C, CHN2, CHPT1, CILP2, CLIP1, CLN5, CLTA, CLU, CNN1, CNNM2, CNST, COBLL1, COL12A1, COL27A1, COL5A2, COL7A1, COMT, CORO1C, COTL1, CPNE8, CPSF6, CR2, CREB5, CREM, CRHBP, CRIM1, CRISPLD1, CRISPLD2, CSNK1E, CSRP1, CSTA, CTDSPL, CTH, CTSC, CTTNBP2, CUL2, CUZD1, CXADR, CXCL14, CXCL5, CXCL6, CYB5B, CYCS, CYLD, CYP20A1, CYYR1, DAB2, DCLRE1B, DCP1B, DCP2, DDI2, DEF8, DENND5B, DIAPH3, DKK3, DNAJC7, DNER, DNHD1, DOC2A, DPH3, DPY19L4, DR1, DRAM1, DRC11, DTNA, DUSP3, DUSP6, DYNC2LI1, EDN1, EEIG2, EFNA4, EIF2AK4, EIF4A2, EIF4B, EIF4E3, EMC3, EMC7, EMID1, EMILIN3, EML1, ENO3, EPDR1, EPHA3, EPHA4, EPHA8, EPHB2, EPHX4, EPS15, ERGIC1, ERI1, ERI2, ERP44, ERVH48-1, ERVK3-1, ETV5, EXOSC9, EZR, F2RL2, FAABTP, FAIM, FAM110C, FAM13A, FAM20C, FAM217B, FAM234B, FANCA, FAS, FAXC, FBN1, FBRS, FECH, FER, FGF18, FGF2, FGFBP3, FHL2, FIGN, FIGNL1, FLVCR2, FOLR1, FOXL2, FOXN3, FRMD4A, FRMD6, FSTL1, FUT4, FXN, FZD4, GABRA1, GADL1, GALNT2, GALNT4, GALR1, GARIN1B, GBE1, GCFC2, GCLM, GCNT4, GDAP1, GDPD1, GFM1, GFOD1, GFRA1, GINS3, GIPC2, GJB2, GJC1, GLIPR1, GLRX2, GLTP, GLUD1, GMFB, GNA12, GNAS, GNB4, GNG11, GNG2, GPAM, GPATCH1, GPATCH2, GPNMB, GPR107, GPR143, GPR87, GPRASP3, GPT2, GPX8, GRAMD1B, GRAMD4, GREM1, GRK6, GRP, GTF2A1L, GTF2H1, GUF1, GULP1, GXYLT1, H2AC6, H2AJ, HAUS2, HBA1, HDAC9, HECW2, HENMT1, HEY1, HLA-DOA, HMGCLL1, HMGCS2, HNMT, HOXC6, HPS5, HPX, HRAS, HRK, HS1BP3, HS2ST1, HS3ST5, HSD17B12, HSPA13, HSPA14, HSPA9, HUS1, HYCC2, IBA57, ID1, IFFO2, IFITM1, IFRD1, IFT20, IKBIP, IL1A, IL20RB, IL4R, ING3, INHBA, INHBE, INPP1, INPP4A, INPP4B, INPP5F, INSM1, IRAG1, ISL2, ITFG1, ITGA2, ITGB1BP1, ITPRID2, IVNS1ABP, JAG2, JAK1, JAK2, KANSL1L, KAZN, KBTBD7, KBTBD8, KCNJ2, KCNK6, KCTD20, KDM5A, KIAA1217, KIF13A, KIF16B, KIF21B, KIF9, KIFBP, KIFC2, KIZ, KLHDC4, KLHDC8A, KLHL18, KLHL20, KLHL22, KLHL4, KLHL42, KLHL7, KLK10, KLKB1, KRIT1, L1TD1, L3HYPDH, L3MBTL1, LAMA2, LAMC2, LANCL2, LARP1B, LARP6, LCTL, LDB2, LEPROT, LGALS1, LGALS3, LGALS8, LHFPL6, LIMCH1, LIMS1, LIX1, LNPEP, LONRF2, LPAR1, LPAR6, LPL, LPP, LRAT, LRP4, LRP8, LRRC17, LRRC20, LRRC41, LRRC57, LRRC58, LRRFIP1, LRRTM4, LUC7L2, LY6K, LYN, MACO1, MALT1, MAMDC2, MAP1B, MAP1LC3C, MAP3K13, MAP4K4, MAPDA, MAPKAP1, MAST4, MBD4, MBNL1, MBNL2, MBOAT7, MCAM, MCF2, MCFD2, MCMBP, MCTP1, MCUB, MDFIC, MDM2, ME1, MED10, MESD, METTL13, METTL8, MFAP5, MFSD1, MGAT4A, MIMS2, MIXL1, MKLN1, MLLT10, MLPH, MOSPD1, MPP2, MPZL1, MRC2, MRGPRF, MRPL15, MRPL40, MRPS11, MRS2, MRTO4, MSH5, MSI2, MSRB3, MTAP, MTHFD1L, MTHFD2, MTHFD2L, MTMR10, MTMR6, MTMR9, MTO1, MUSTN1, MUTYH, MVB12B, MYH2, MYL9, MYOCD, MYORG, MYSM1, NABP1, NANOGP8, NAP1L3, NAV3, NBEA, NBN, NBPF1, NCAM1, NCEH1, NCOA7, NDFIP2, NECTIN3, NEFL, NEGR1, NEK6, NEMP1, NEXN, NFATC1, NFATC2, NFE2L2, NFE2L3, NFIB, NFX1, NFYB, NHLRC3, NIBAN1, NINL, NKD2, NMI, NMRK2, NODAL, NOL10, NOS2, NOX4, NPC1, NPHP3, NPY5R, NR2C1, NR3C1, NR3C2, NRAS, NRIP1, NRIP3, NRK, NRP1, NSRP1, NT5C2, NT5E, NTNG1, NUDT13, NUP155, NUP160, NUP214, NUP37, NUP58, OCLN, ODC1, ODF2, OGT, OPA1, ORAI2, OSMR, OSTF1, OXCT1, PABIR1, PAG1, PALM2AKAP2, PAQR8, PARD3B, PARP11, PARVA, PATJ, PCDHA3, PCGF5, PCLAF, PCMTD1, PCSK5, PCYT1A, PDE12, PDE4D, PDE6D, PDE9A, PDGFC, PDGFRA, PDK3, PDLIM3, PDLIM5, PDPN, PDXK, PEA15, PELO, PEX3, PGM2L1, PHACTR2, PHF19, PHF21B, PHKB, PHLDB2, PHLDB3, PHTF1, PHYKPL, PI4K2A, PID1, PIGW, PIK3C3, PIPOX, PITPNA, PITX2, PKIA, PLAU, PLCH1, PLEKHA1, PLEKHG3, PLEKHH2, PLPP4, PM20D2, PMEPA1, PMS1, POC5, POLR1D, POLR3C, PON2, POSTN, PPM1B, PPM1F, PPM1K, PPP3CC, PPP4R3B, PPP4R4, PRAF2, PRDM2, PRELID1, PREX2, PRICKLE1, PRKAG2, PRKAR1B, PRKAR2B, PRKRA, PRNP, PRPF3, PRSS23, PRTFDC1, PRUNE2, PSMC3IP, PSTPIP2, PTBP3, PTCD1, PTEN, PTN, PTP4A3, PTPRD, PTPRZ1, PTS, PTX3, PURG, PYCR2, R3HCC1, RAB15, RAB29, RAB30, RAB31, RAB32, RAB3C, RABGAP1L, RAD51C, RALGPS1, RANBP2, RAP1A, RASSF6, RBBP6, RBFA, RBL2, RBM3, RC3H1, RC3H2, RCAN1, RECK, RECQL5, RELCH, RER1, RERG, RFC3, RFK, RFLNB, RFWD3, RGL3, RGS5, RHOBTB1, RIC1, RIMKLB, RIOX2, RNASE1, RNASEH2B, RNF115, RNF13, RNF14, RNF144B, RNF213, RNF217, RNF24, ROCK2, RPL23, RPL35A, RPP30, RPRD1A, RPS27L, RRAGD, RRM2, RRP15, RRP36, RSF1, RSPRY1, RTCA, RUNX2, SAMD4A, SAP30L, SAR1B, SARNP, SAXO6, SBDS, SCAF11, SCHIP1, SCLT1, SCML1, SDC2, SEC14L5, SEC22C, SEMA5A, SEMA5B, SEMG1, SERPINB3, SERPINE1, SESTD1, SETD7, SFMBT2, SFN, SFXN3, SFXN4, SGCB, SGCE, SGK3, SGMS2, SGPP1, SGTB, SH2B2, SHANK2, SHC4, SHCBP1, SHISA9, SHLD3, SHMT2, SIN3A, SIPA1L1, SKIL, SLC10A4, SLC12A1, SLC16A10, SLC18A2, SLC1A4, SLC25A12, SLC25A14, SLC25A21, SLC25A44, SLC25A46, SLC27A6, SLC29A1, SLC33A1, SLC35D1, SLC35E3, SLC35F5, SLC35G2, SLC41A2, SLC46A3, SLC5A3, SLC6A15, SLC71A2, SLC7A1, SLC7A11, SLC9D1, SLCO3A1, SLCO4C1, SLF2, SLK, SLMAP, SMAD1, SMAD6, SMAD7, SMARCA2, SMARCC2, SMARCE1, SMYD2, SNCA, SOCS6, SORBS2, SOX15, SOX3, SPAG1, SPAG9, SPARC, SPECC1, SPON2, SPPL2A, SPSB1, SQSTM1, SRPRB, SRRD, SSBP2, SSH1, SSR3, SSU72, SSX2IP, ST8SIA3, STAT4, STC2, STK17A, STON1, STOX2, STRA6, STRN, STS, STX18, SULF1, SULF2, SUSD3, SUSD5, SYCE2, SYNCRIP, SYNJ2, SYT17, SYT6, SYTL2, TAC1, TAC3, TACC1, TACO1, TAF13, TAF5L, TAP1, TAS2R14, TBC1D12, TBC1D8B, TBL1XR1, TCAIM, TCEAL7, TCERG1L, TEAD4, TENM4, TERF2, TES, TEX14, TFDP1, TFF3, TFIP11, TFPI2, TGFB1I1, TGFBR2, THAP2, THG1L, THUMPD3, TIAM2, TIMM10B, TIMM21, TIMM44, TIMP3, TLR3, TM4SF1, TM4SF18, TMC4, TMEM117, TMEM132B, TMEM151B, TMEM154, TMEM178A, TMEM182, TMEM187, TMEM47, TMEM50B, TMEM67, TMEM97, TMTC4, TMX4, TNFRSF11A, TNFRSF25, TNFRSF8, TOPBP1, TP53I3, TPCN2, TPM1, TPM2, TPMT, TPST2, TRAK1, TRAK2, TRIB3, TRIM33, TRIM45, TRIML2, TRIP4, TRMU, TRNT1, TRPC6, TRPS1, TRUB2, TSC22D1, TSEN15, TSHZ3, TSLP, TSN, TSPAN12, TSPAN18, TTC39C, TTI1, TTLL6, TTLL7, TWIST1, TWSG1, TXNL4B, TXNRD1, TXNRD2, TYW5, UBA6, UBAP2L, UBE2J1, UBXN8, UGCG, UGT3A1, ULK4, UPP1, USP12, USP16, USP21, USP3, USP47, UXS1, VEPH1, VGLL3, VIM, VLDLR, VPS50, VPS53, VPS8, VSIG10, VWA8, WARS2, WDR73, WIF1, WNT16, WNT3, WNT5A, WSB1, WWOX, XPNPEP1, XPNPEP3, XYLT1, YKT6, YME1L1, ZBED11, ZBED3, ZC3H12C, ZC3HAV1, ZCCHC8, ZDHHC3, ZIC3, ZMAT4, ZMYM5, ZMYM6, ZMYND12, ZNF100, ZNF114, ZNF180, ZNF200, ZNF235, ZNF268, ZNF280A, ZNF343, ZNF347, ZNF45, ZNF451, ZNF487, ZNF502, ZNF544, ZNF621, ZNF655, ZNF677, ZNF692, ZNF697, ZNF718, ZNF75A, ZNF770, ZNF780A, ZNF81, ZNHIT6, ZXDC
Column: 204_2014_1279_MOESM2_ESM.xlsx-6h-Developmentally_regulated_PS_after_6_h
Caption: Supplementary material 2 (XLSX 928 kb)

Genes (982): ABAT, ABCA1, ABCA5, ABCB1, ABHD3, ABHD6, ABI3BP, ACKR3, ACVR1C, ADAMTS3, ADAMTS5, ADAMTS6, ADCY7, ADCY9, ADCYAP1R1, ADGRB3, ADGRL4, ADRB1, ADRB2, AFAP1L1, AFAP1L2, AFF3, AGAP4, AHI1, AKAP8, AKAP8L, AKR1C3, ALDH1A3, AMIGO2, AMN1, AMPH, ANKDD1A, ANKH, ANKLE1, ANKRD13C, ANKRD29, ANKRD36B, ANKRD46, ANKRD6, ANO4, ANO5, ANTXR2, APLF, APOBEC3G, APPBP2, AQP4, AREG, ARHGAP18, ARHGAP24, ARHGAP26, ARHGAP29, ARID5B, ARL17B, ARL6, ARMH3, ARRDC4, ARSJ, ASAP2, ASB2, ASPHD2, ASXL3, ATF1, ATF5, ATF7, ATF7IP2, ATP10D, ATP1A2, ATP2B4, ATP8A1, ATP8B1, ATXN1, ATXN7L1, B3GAT2, BBS7, BCDIN3D, BCHE, BCL11B, BCL2, BCL2L11, BEND7, BHMT, BIK, BIRC3, BNC1, BNIP3, BRI3BP, BTN3A2, C14orf132, C14orf39, C1QTNF2, C1RL, C3orf70, C5orf47, C8orf34, C9orf40, CA11, CA12, CA13, CACNA1A, CACNA1B, CALCB, CAMK4, CAMTA1, CARS1, CASD1, CASP7, CASZ1, CAVIN2, CBLN1, CBR4, CBX7, CCDC110, CCDC15, CCDC172, CCDC177, CCDC18, CCDC68, CCDC82, CCM2L, CCNA1, CCNE1, CCNE2, CCPG1, CD109, CD1D, CD302, CD47, CD83, CDC14B, CDH11, CDH6, CDON, CEACAM1, CELF2, CELF4, CELF5, CEP104, CEP126, CEP128, CEP19, CFAP20DC, CFAP263, CFAP300, CFAP96, CHD9, CHN2, CHRM3, CHRNA3, CHRNA9, CHST15, CHST9, CLASP2, CLCN4, CLDN1, CLDN11, CLGN, CLIC6, CLMN, CNKSR2, CNOT2, CNR1, CNRIP1, CNTN1, CNTN3, COIL, COL14A1, COL4A3, COL4A4, COQ7, CORO2A, CPM, CRACD, CRISPLD2, CROT, CRYGS, CSTF3, CTBS, CTHRC1, CUX2, CUZD1, CXCL1, CXCL2, CXCL6, CXCL8, CYP26A1, CYP2R1, CYP2U1, CYP39A1, CYP4X1, CYRIA, DAB2, DACH1, DAPK3, DCAF10, DCAF12L1, DCBLD1, DCLK1, DCX, DDHD1, DDX6, DENND1B, DENND5B, DEPDC7, DET1, DGKI, DHFR2, DHRS2, DIDO1, DISP1, DKK2, DLC1, DMD, DMXL2, DNAJC12, DNAJC6, DOCK9, DOK5, DORIP1, DPY19L2, DRC11, DSEL, DZANK1, DZIP3, EBF1, ECHDC3, EDN1, EDNRA, EDNRB, EFEMP1, EFNB2, EGFL6, EGR2, EGR3, EHD3, EHHADH, EIF2AK4, ELAC1, ELAVL3, ELK4, ELMOD1, ELOVL2, EML6, EMP2, ENDOD1, ENPP4, ENPP5, ENTREP1, EPAS1, EPB41L3, EPB41L4A, EPC1, EPG5, EPHA4, EPPK1, EPS8, ERCC4, ERICH5, ESRRG, ETNPPL, EVA1A, EXPH5, EYA3, F2R, FA2H, FABP7, FAM114A1, FAM120B, FAM124A, FAM135A, FAM13C, FAM149A, FAM149B1, FAM162B, FAM184A, FAM241A, FAM3C, FAM43A, FAM53A, FARSB, FAT4, FBXL16, FBXL4, FBXO43, FEZ1, FGD5, FGF18, FGF2, FGF4, FGF9, FILIP1, FKBP14, FKBP7, FLI1, FLRT2, FMN2, FN1, FOXD3, FRMD3, FRMD4A, FRMD4B, FUT4, FUT9, FYN, FZD10, FZD4, GABRA1, GALNT10, GALNTL5, GASK1B, GCH1, GCM2, GCNT4, GDPD1, GEM, GHR, GIT2, GJA3, GJB2, GK5, GKAP1, GLCE, GLRB, GLS, GLYATL1, GMEB2, GNAI1, GOLGA8A, GOLGA8B, GOPC, GPNMB, GPR137B, GPR137C, GPR157, GPR158, GPR161, GPRASP1, GPRASP3, GPSM2, GRAMD1C, GRAMD4, GREB1, GRHL1, GRIA1, GRIA4, GRK5, GSAP, GSTM3, GTF2H1, GUCY1B1, GUCY2C, GULP1, H1-0, HEBP1, HECA, HELQ, HERPUD2, HEY1, HHEX, HK2, HMCN1, HPSE, HS3ST1, HS3ST2, HSDL2, HSPA12A, HSPA2, HSPA4L, HTR2C, IBA57, IFIH1, IFIT1, IFIT5, IFT56, IGSF10, IGSF11, IKZF2, IL10RB, IL15, IL18, IL6R, ILDR1, ING3, ING5, INTS4, IQCK, IRAK3, IRX2, ITGA4, ITPR1, JADE1, JADE2, JMJD1C, KAT2B, KAT5, KBTBD11, KBTBD4, KCNE1, KCNJ2, KCNJ8, KCNK6, KCNMB3, KCNQ4, KCNS3, KCNT2, KCNV1, KCTD12, KCTD15, KCTD18, KDELR3, KDSR, KIAA1549L, KICS2, KIF16B, KIF3A, KISS1R, KIT, KLHL14, KLHL29, KLHL42, KLHL8, KMT5B, KRCC1, KREMEN1, KRT222, L3MBTL2, L3MBTL3, LACC1, LANCL2, LARP1B, LAYN, LBH, LGALS8, LGR5, LHFPL1, LIG4, LMO2, LONP2, LONRF3, LPAR3, LPAR6, LPCAT2, LRCH2, LRRC34, LRRC41, LRRC69, LRRC75A, LRRC8C, LRRC8E, LURAP1L, LY75, LYPD6, MACC1, MAF, MAGEL2, MAGI2, MAML3, MAN1A1, MANSC1, MAP2, MAP2K6, MAP3K8, MAP7D2, MAPKBP1, MATCAP2, MBLAC2, MBNL3, MBP, MCHR1, MCOLN3, MCPH1, MCTP1, MEF2C, MEIS1, MEPCE, MET, MFAP3L, MFSD6, MGARP, MGAT4A, MICB, MICU3, MID1, MITF, MKLN1, MKX, MLF1, MLLT3, MMAA, MMP10, MN1, MPZL2, MSL1, MSRB3, MTR, MTRES1, MTSS1, MTURN, MUC4, MXI1, MYBL1, MYCL, MYCN, MYLK, MYOCD, MYRIP, N4BP2L1, NAALAD2, NABP1, NAIP, NANOS1, NAPEPLD, NAT2, NAV1, NAV3, NBPF10, NCAM1, NCEH1, NCR3LG1, NDFIP2, NDNF, NEFH, NEFL, NEURL1B, NEXMIF, NHS, NID1, NID2, NIPAL1, NMNAT2, NMRK1, NMT2, NOL4, NOL4L, NPFFR2, NPL, NPNT, NPTX2, NPY1R, NPY2R, NPY5R, NRARP, NRCAM, NRDE2, NRP2, NRXN1, NRXN3, NSUN7, NT5E, NUDT6, NUP153, NXPE3, ODAD3, OGFRL1, OLFM3, OLIG2, ONECUT2, OPRK1, ORAI2, OTX2, OVOL2, PABPC4L, PABPC5, PACSIN1, PAG1, PAK3, PAQR5, PAQR8, PAQR9, PATJ, PATZ1, PBDC1, PCDH10, PCDH17, PCDH20, PCDH8, PCDH9, PCGF5, PCLO, PCP4L1, PCSK1, PCYOX1L, PDE10A, PDE4D, PDE8A, PDGFA, PDGFD, PDGFRA, PDLIM3, PDZRN3, PEAK1, PEF1, PELI1, PENK, PEX11A, PF4V1, PGAP1, PGCKA1, PGR, PHF20L1, PHF23, PHLDA1, PHLDB2, PID1, PIGW, PIK3AP1, PIK3C2A, PJVK, PLA2G4A, PLAC1, PLCB1, PLCH1, PLCXD2, PLD1, PLEKHA2, PLEKHH2, PLGLB2, PLLP, PLPPR4, PLPPR5, PLS1, PLSCR4, PMP22, PMS1, PNMA2, PNMA8A, POPDC1, PPM1E, PPP1R14C, PPP1R3C, PRDM1, PRDM14, PRICKLE1, PRICKLE2, PRIMA1, PRKAA2, PRKCA, PRKCB, PRKCH, PRKD3, PROK2, PROSER2, PRR16, PRRG1, PRRG4, PRSS35, PRTG, PRUNE2, PSD3, PSMB9, PSTK, PSTPIP2, PTEN, PTER, PTGER3, PTGFR, PTGR3, PTGS2, PTPDC1, PTPRB, PTX3, PURG, PWWP3B, PXK, PXYLP1, QSER1, RAB27B, RAB29, RAB30, RAB33A, RAB37, RAB39B, RAB3IP, RAB40B, RAC2, RADX, RALGAPA2, RALGPS1, RARRES1, RASAL2, RASEF, RASGRP1, RASSF2, RASSF6, RASSF9, RB1, RBM11, RBM24, RBM39, RC3H2, RECK, REEP1, REPS1, RERG, RET, RETREG1, RGCC, RGS17, RGS2, RGS7, RHEBL1, RHOU, RIN2, RIPOR2, RIPPLY3, RLN1, RLN2, RNASE4, RNASEL, RNF128, RNF144A, RNF170, RNF182, RNFT1, ROR2, RPRML, RRAGD, RTN1, RUBCNL, RUFY2, RUNDC3B, RUNX2, RXYLT1, S1PR3, S1PR5, SALL2, SAMD13, SAP30L, SATB2, SBSPON, SCAPER, SCIN, SCLT1, SCML1, SCN1A, SCN4B, SCN9A, SDCCAG8, SDR16C5, SEC22A, SEC24A, SEMA3C, SENP6, SEPSECS, SERP1, SERPINI1, SERTAD4, SERTM1, SETBP1, SETD1B, SFXN1, SH3GL2, SHANK2, SHC4, SHE, SHFL, SIMC1, SIRT4, SLC10A4, SLC16A14, SLC16A3, SLC16A6, SLC17A5, SLC18A2, SLC19A3, SLC1A2, SLC25A27, SLC25A30, SLC25A43, SLC25A46, SLC26A2, SLC27A6, SLC2A10, SLC2A12, SLC2A13, SLC32A1, SLC35B3, SLC35D3, SLC38A4, SLC40A1, SLC41A2, SLC44A5, SLC46A3, SLC4A4, SLC6A15, SLC8A1, SLCO4A1, SLFN11, SLFN5, SLITRK4, SLITRK5, SMAD6, SMAD9, SMIM3, SMIM43, SMIM7, SMTNL2, SNAI2, SNAP25, SNAP91, SNCA, SNCAIP, SNX10, SOBP, SOCS3, SOCS4, SOHLH2, SON, SOSTDC1, SOX7, SOX8, SPINK2, SPIRE1, SPMIP4, SRGAP2, SRSF1, SRSF12, SSR1, SSTR1, ST6GAL2, ST6GALNAC5, STAT4, STC2, STK4, STON1, STRN, STXBP1, STYK1, SULF1, SULT4A1, SUSD3, SUSD6, SVIP, SYBU, SYCP2L, SYNE1, SYNJ1, SYNM, SYNPO2, SYT13, SYT14, SYT4, SYT9, TACC1, TAFA4, TANC1, TAOK3, TBC1D30, TBC1D31, TBC1D32, TBC1D8B, TCAF1, TCAIM, TCEAL2, TCERG1L, TDRD7, TENM1, TENM2, TENT5A, TENT5C, TESC, TET2, TEX15, TEX19, TGFA, TGFBR3, THADA, THAP2, THEM4, THNSL1, THRB, TIFA, TIGD7, TIMP3, TIPE1, TLCD4, TLK1, TMC5, TMCC3, TMED8, TMEFF2, TMEM100, TMEM14A, TMEM154, TMEM169, TMEM170B, TMEM237, TMEM35A, TMEM45A, TMEM51, TMEM68, TMOD2, TMTC1, TNFRSF11B, TNFRSF19, TNFSF11, TNFSF9, TOP6BL, TOR1AIP2, TOX2, TP53BP1, TPD52L1, TRIL, TRIM9, TRPA1, TSHZ1, TSPAN2, TSPYL5, TTC39B, TTLL5, UACA, UBASH3B, UBR5, UBTF, UCP1, UGGT2, UGT8, UNKL, USP3, USP30, USP34, VANGL1, VEGFC, VGLL3, VPS13A, VPS13C, VPS50, VPS8, VRK2, VRTN, VWDE, WASF3, WDR17, WDR33, WDR47, WDR74, WIF1, WIPF1, WNT16, WSCD1, WT1, XK, XYLT1, ZBTB1, ZBTB2, ZBTB46, ZCCHC24, ZCCHC7, ZDBF2, ZFP36L2, ZFP90, ZFPM2, ZFX, ZHX2, ZIC2, ZKSCAN1, ZMAT1, ZMAT3, ZMYM6, ZNF117, ZNF140, ZNF280A, ZNF284, ZNF311, ZNF365, ZNF385B, ZNF395, ZNF397, ZNF493, ZNF514, ZNF516, ZNF518B, ZNF521, ZNF529, ZNF594, ZNF610, ZNF638, ZNF658, ZNF789, ZNF83, ZSCAN30, ZSCAN9, ZYG11A
Column: 204_2014_1279_MOESM3_ESM.xlsx-T6h_TSA-T6h
Caption: Supplementary material 3 (XLSX 1069 kb)

Genes (772): ABRAXAS1, ABTB3, ACAD11, ACKR3, ACSL3, ACTC1, ADAM12, ADAM28, ADCYAP1R1, ADGRE2, ADGRL3, ADRA2A, AGBL2, AK5, AKAP1, AKAP12, AKAP9, AKR1C3, ALDH1A2, AMIGO2, ANGPT1, ANK2, ANKRD1, ANO3, ANXA2, AP1S2, APBB2, APCDD1, ARFGEF3, ARHGAP15, ARHGAP28, ARHGAP5, ARMH4, ARNT2, ASPH, ASXL3, ATP6V0D2, ATP8A2, ATP8B1, AUTS2, AXIN2, B3GNT5, BAG2, BAMBI, BAZ1A, BCHE, BCL11A, BCO1, BDNF, BMP5, BMPER, BNIP3, BOC, BRAF, BTBD8, BUB1, C12orf56, C12orf76, C14orf39, C1QTNF4, C2CD2, C2orf80, C6orf141, C8orf34, CA12, CA4, CA8, CABP7, CACYBP, CADM4, CADPS, CADPS2, CALB2, CAPN6, CAPS2, CASP8, CAVIN3, CBLB, CCDC136, CCDC169, CCDC171, CCDC177, CCDC28B, CCKBR, CCL26, CCND1, CCNG2, CCNYL1, CD9, CDC42EP3, CDH10, CDH11, CDH23, CDH8, CDON, CEP70, CFAP20DC, CFAP263, CFAP91, CFAP95, CFAP97, CHM, CHN1, CHRM3, CHRNA3, CHST15, CHST4, CHSY1, CLN5, CLP1, CLTRN, CLU, CLYBL, CNKSR2, CNKSR3, CNMD, CNOT4, CNTN1, CNTN2, CNTNAP3, COA1, COL11A1, COL14A1, COL21A1, COL2A1, COL5A2, COL6A1, COL6A3, COLEC12, COLGALT2, CPNE4, CPVL, CR1L, CRABP1, CRABP2, CRIP1, CRISPLD1, CRYBA1, CRYBA4, CSTF2T, CTBP2, CTHRC1, CTNND2, CUL3, CXCL12, CXCL5, CXCR4, CYB5A, CYBRD1, CYP1B1, DAB1, DACH1, DACT1, DAZL, DCAF4, DCC, DCUN1D4, DDIT4L, DDX25, DDX60, DENND1A, DENND1B, DEPDC4, DISP1, DLC1, DLL1, DNAJB9, DNASE1L1, DNER, DOCK11, DOCK2, DOK5, DPPA5, DSP, DUSP4, DYNC1I1, ECPAS, EDN1, EFNA1, EFNB2, EGLN3, EGR1, EGR2, EGR3, EIF4E3, ELAVL2, ELF3, ELK3, ELL2, ELMOD1, ELP4, EMX2, ENO1, ENPP2, EPB41L3, EPHA4, EPHA7, ERAP1, ERBB3, ERO1A, ERP27, ERVH48-1, ETS1, ETV5, EXD3, EXT1, EYA1, F2RL1, F8, FABP7, FAM13C, FAM162B, FAM168A, FAM89A, FANK1, FAT4, FBN1, FEZ1, FGFBP3, FHOD3, FILIP1, FLRT3, FLT1, FLVCR2, FMO1, FNDC3A, FNDC5, FOXC1, FOXD3, FOXG1, FREM1, FRMD4A, FRY, FXYD3, FYN, FZD10, FZD5, FZD7, GAD1, GADD45A, GADD45B, GALE, GALNT12, GALNT3, GAP43, GARIN1B, GATA2, GBX2, GEM, GFRA1, GLB1L3, GLCCI1, GLI3, GLIS3, GLS, GNAS, GNG11, GNG2, GOSR2, GPC3, GPC4, GPRC5B, GRAMD1C, GREM1, GRHL3, GRIN2A, GRM3, GSAP, GUCA1A, H2AC6, H2BC12, HAPLN1, HAS2, HAS3, HES4, HESX1, HLA-DQB1, HMCN1, HMX2, HNRNPR, HPDL, HS3ST3B1, HS6ST2, ICAM3, ID1, ID4, IDH3A, IDO1, IER5L, IFI16, IFT70A, IGDCC3, IGFBP5, IGFBP7, IGFBPL1, IGSF21, IL1RAPL1, IL20RB, IMMP1L, IP6K3, IRX1, IRX2, IRX3, ITGB5, ITGB8, ITM2A, JAG1, JAZF1, JCAD, KAT2B, KAT7, KCNA5, KCNG3, KCNH5, KCNMA1, KCTD12, KIAA0040, KISS1R, KITLG, KIZ, KLHL14, KLHL4, KLKB1, KLRG2, KRT18, KRT19, KRT8, KRTDAP, L1TD1, LACTB, LAMA2, LARP7, LCK, LDB2, LDHA, LEMD1, LEPR, LGI1, LHFPL6, LHX2, LIFR, LIMCH1, LIPA, LMO2, LMO4, LPAR6, LRP2, LRP4, LRRC3B, LRRC66, LRRC8B, LRRN3, LRRTM1, LYN, LYPD1, MAB21L2, MACC1, MAFB, MAML3, MAN1A1, MAOA, MAP2, MAP2K6, MAP3K8, MAP6, MAP7, MAPDA, MATN2, MBNL3, MCC, MCOLN3, MDFIC, ME3, MED13L, MED14, MEGF10, MEIS2, MEOX1, METTL21A, MFAP3L, MFGE8, MFNG, MGST2, MICAL1, MLLT3, MNS1, MOV10, MRPS14, MSX1, MSX2, MTHFD1, MTHFD2L, MUC15, MUC4, MUSTN1, MYB, MYO5C, NAALAD2, NABP1, NANOG, NAV1, NAV3, NBPF10, NDP, NEDD9, NEFL, NEFM, NEXMIF, NFASC, NMI, NMNAT2, NOCT, NOG, NOVA1, NPY, NPY1R, NPY2R, NPY5R, NQO1, NQO2, NR2F1, NR2F2, NRG1, NRG3, NRIP1, NRIP3, NRK, NSUN7, NT5DC1, NTM, NTNG2, NTS, NWD2, OAT, ODAD2, OLA1, OLFM3, ORM1, OTX2, PABPC1L, PAK3, PAPOLG, PAPPA, PAQR5, PAX2, PAX3, PAX6, PAX7, PCDH11Y, PCDH17, PCDH19, PCDH20, PCDH7, PCDH8, PCDHB10, PCDHB14, PCDHB16, PCK1, PCM1, PCOLCE, PCOLCE2, PCYT1B, PDE10A, PDE4D, PDE4DIP, PDE8A, PDGFA, PDGFC, PDLIM1, PDZRN3, PER2, PFKP, PGM1, PHACTR2, PHF14, PHF20L1, PHLDA2, PHTF2, PIK3R1, PIM1, PIPOX, PITPNM3, PKM, PLA2G2A, PLA2G4A, PLCE1, PLCL2, PLD5, PLEKHA2, PLEKHM3, PLOD2, PLPPR5, PLXNC1, PON1, POSTN, POU2F3, POU3F1, POU4F1, PPFIBP2, PPIB, PPM1A, PPP1R17, PPP1R3B, PPP1R9A, PPP4R4, PRDM1, PRIM2, PRKACB, PRKCA, PRKCH, PROK2, PRR14L, PRR16, PRRX1, PRSS23, PRTG, PRUNE2, PSMB9, PTGS1, PTHLH, PTK2, PTPN13, PTX3, PURG, PWWP2A, PXDC1, QKI, QTMAN, RAB11FIP2, RAB31, RAB33A, RAB3IP, RADX, RARB, RASA2, RASSF6, RBM24, RBMS3, RBP1, RDM1, RFESD, RFTN1, RFX4, RGMA, RGS5, RHOB, RHOBTB3, RHOU, RND3, RNF144A, RNF144B, RNF182, RNF217, RNF43, ROBO1, ROBO2, ROR2, RORB, RPL22L1, RPL31, RPL37, RPRM, RPRML, RPS24, RRAGD, RREB1, RRP15, RSBN1, RSPO2, RSPO3, RTN1, S100A11, S100A4, S1PR3, SALL3, SAR1B, SASH1, SAT1, SBF2, SCAF4, SCAPER, SCD5, SCGB3A2, SCML1, SCUBE2, SEMA3C, SEMA3E, SEMA6A, SEMA6D, SERPINB9, SERPINF1, SERTAD4, SEZ6, SFMBT2, SFN, SFRP1, SGCB, SGK3, SGMS2, SGPP1, SGPP2, SHB, SHISA2, SIPA1L2, SIX1, SIX3, SKAP2, SLAIN2, SLC16A14, SLC16A3, SLC1A3, SLC2A1, SLC2A3, SLC35D3, SLC39A6, SLC39A8, SLC40A1, SLC6A8, SLC7A11, SLC9B2, SLCO4C1, SLF1, SLFN5, SLIT1, SLIT2, SLITRK5, SLITRK6, SMAD7, SMOC1, SMURF2, SMYD2, SNAI2, SNRPE, SNX1, SNX25, SOCS1, SOCS2, SOHLH2, SORBS2, SORCS1, SORD, SORL1, SOX11, SOX2, SOX3, SOX9, SP140L, SP5, SP8, SPAG9, SPINK1, SPINK2, SPP1, SSPN, ST8SIA3, STAG1, STC1, STMN2, STOM, STON1, STOX1, STXBP6, STYK1, SULT1A1, SULT1C2, SULT1C4, SUSD3, SYNCRIP, SYT11, SYTL4, SYTL5, TACSTD2, TAGLN2, TANC1, TBC1D12, TBC1D9, TEKT2, TENM1, TENM2, TENM4, TESC, TFAP2A, TFAP2B, TFAP2C, TFPI, TGFB2, TGFBI, THAP2, THBS1, THBS2, THNSL1, THSD7A, THSD7B, TIAM1, TIAM2, TIFA, TIMP3, TINCR, TKTL1, TMCC1, TMEM106B, TMEM132C, TMEM158, TMEM169, TMEM178A, TMEM200B, TMEM35A, TMEM38B, TMEM74, TMEM88, TMPRSS11E, TMTC2, TNFRSF11A, TNFRSF11B, TNIK, TNN, TNS3, TOX3, TPD52L1, TRERF1, TRIB2, TRPC4, TTC29, TWIST1, UGP2, UNC5A, UNC5D, USP28, USP3, USP47, USP49, USP9X, VAMP1, VAMP5, VAMP8, VASH2, VCAM1, VGLL3, VLDLR, VSIG1, VWDE, WDFY1, WFDC2, WLS, WNT10B, WNT3, WNT4, WNT5A, XKRX, YAP1, YPEL1, ZBTB10, ZC3H12C, ZCCHC18, ZDHHC11, ZFHX4, ZFP2, ZFP36L2, ZHX2, ZIC1, ZNF148, ZNF280D, ZNF287, ZNF385B, ZNF385D, ZNF397, ZNF503, ZNF600, ZNF750, ZNF93, ZNRF3, ZYG11A
Column: 204_2014_1279_MOESM3_ESM.xlsx-T4d_TSA-T4d
Caption: Supplementary material 3 (XLSX 1069 kb)

Paper: PMC4067541 (part 1 of 4)
